Paper: PMC2241875
Source: Rummagene, which extracts columns of genes from supplementary tables. Genes are given as human symbols even where the study used another organism, and not in the table's order.

Column: gkm1143.nxml--Candidate_cancer_genes
Caption: these analyses can be found in the Supplementary Data. As can be seen in **Table 5**  Overview of the regions found by KC-SMART analysis of the mouse conditional p53 knockout dataset–CDC16, TPDF1, CUL4A, FBOXO25BIRC5RNF138GNT-IVABUB3, BCCIPUSP15HINT1, RAD50, IRF-1NUMB
Genes (5): BIRC5, MGAT4A, NUMB, RNF138, USP15
